Paper: PMC7528431
Source: Rummagene, which extracts columns of genes from supplementary tables. Genes are given as human symbols even where the study used another organism, and not in the table's order.

Column: jitc-2020-000877supp002.xlsx-S8_IPA_B6-Balbc-Upstream_Regulator
Genes (214): STAT1, TBK1, RETNLB, AGER, IFNGR1, TLR7, MAVS, NR3C1, NBEAL2, PNPT1, MIF, ACKR2, CREB1, F2RL1, SMAD3, BCL6, ATF4, FADD, PLK2, INPP5D, RPSA, TLR9, PARP1, C5AR1, APC, TET2, NOS3, MAP3K8, TGFBR1, LTB4R, CCR2, NFKB1, KRT17, OGA, TP53, TNFRSF1B, APOE, TREX1, PTPRJ, PTGER2, EGR1, TRAF3IP2, TLR4, LCN2, FOS, TICAM1, IKZF2, REL, PLK4, MARK2, MYB, STAT5A, ACOX1, OSM, RIPK2, IFNB1, GATA6, HRAS, NOS2, PPARA, CREBBP, HSF1, GADD45A, IFNAR1, IKZF1, FABP4, CHUK, PTGER4, PLAU, IRF3, CASP8, IL10RA, STAT6, FOXO4, LRP1, IKBKE, SOST, ITK, PTGS2, PTPN11, STAT3, TNF, NR1H2, SPIB, NRAS, IKBKB, KLF4, IFNG, STAT5B, NFATC2, FOXO1, RICTOR, IRF7, PPIF, CREM, CARD9, CD28, IL6, PPARD, BAX, IL22, IL4, DUSP1, CEBPA, OGT, TNFSF11, TLR3, SCGB1A1, PRKAA2, ATF3, KLF2, STING1, SCD, IL13, IKBKG, MAPK1, SSB, LHX1, ADAMTS12, NR1H3, IRF2, CGAS, PRKD1, JUN, SPI1, IFIH1, IL17A, SOX4, BAK1, NR5A2, MBTD1, TNK1, IRF8, ESR2, IL2, SIRT1, PIK3CG, ADIPOQ, STAT4, CEBPB, PML, FBXW7, MERTK, GFI1, ZBTB16, IRF9, CD44, TNFRSF1A, TNFSF12, SLC7A2, MYD88, PSEN1, SASH1, PRKAA1, TGFB1, RNF31, SOCS1, IFNL3, CRKL, LDLR, CITED2, TANK, MSR1, SAMSN1, ACSS2, RGS1, FZD9, DOCK8, FHL2, TRIM24, IRF5, IL1R1, TCF3, ABCA1, ID2, KLF15, SERPINE2, MAPK14, MAPK9, NOD2, ARHGAP21, MAPKAPK2, JUNB, SATB1, SOCS6, EGFR, IL1B, CSF2, TLR2, PRDM16, PPARG, CBFB, NOSTRIN, CIITA, IL12B, ABCG1, INSIG1, SMAD4, TCF4, RELA, CCR5, IL27RA, NR4A1, HIF1A, IL10, SQSTM1, NCOA2, STAT2, RPTOR, MET, IRF1, RIGI, DNASE2, UCP1

Column: jitc-2020-000877supp002.xlsx-S9_IPA_TC1-CT26-Upstream_Regulator
Genes (343): RGS1, IL17A, CLEC7A, FOXO1, TRIM21, CCL11, ACKR2, F2RL1, CHUK, TICAM1, MAPK9, TP53, FOXO4, AR, CA4, CREBBP, GHR, IPMK, IRF3, HSF1, IL1A, TBX21, TNK1, MAVS, C5AR1, TCF7L1, NR3C1, CEBPA, CDKN2A, TREX1, MERTK, CD40, GNAI2, GSK3B, NBEAL2, CARD9, GADD45A, TP73, MAPK8, KLF11, OSMR, IKBKE, ERN1, GFI1, TNFRSF1A, RUNX1, PSEN1, AGER, KLF2, MAP3K8, SASH1, LCN2, FABP4, MAPK3, IFNL3, IFNG, CTCF, STING1, PLK4, HOXD10, EIF4EBP1, PRKAA2, CCN2, DNMT3A, FOXA2, DDIT3, LYN, MAPKAPK2, RPS6KA5, SPIB, BAX, FHL2, PTGS2, NCOA2, HIPK2, FYN, H1-6, BCL2L11, EIF4EBP2, TNFSF12, DOCK8, LTB4R, ATF3, PARP1, VEGFA, LEPR, RPSA, MET, LRP1, IL6R, SOCS3, MEF2C, RORA, KRT17, JUN, SAMSN1, ZBP1, PRKD1, TCF3, TFRC, HSD17B4, TCF4, MAP3K14, POR, SCARB1, PTK2, KITLG, CD36, IRS1, PIK3CG, CBFB, CD44, MBTD1, CITED2, ZC3H14, CXCL2, PTPN11, ITGB1, TLR3, TRIM24, SOCS6, ATG7, IL10RA, CCL5, PIK3R1, DICER1, IL2, STAT3, PPIF, FZD9, TLR2, SEMA7A, CSF1R, TRAF3IP2, LGALS3, NFKB2, LDLR, IL6, IL1B, TANK, IKBKG, PTX3, OGA, ESR1, GPS2, PLK2, IL5, UCP1, MYB, THRA, IKZF2, CCR5, ATF4, IL12B, CLEC4E, SERPINE2, NOS2, ARHGAP21, APEX1, STAR, KLF4, COLQ, ID2, ADIPOQ, SPI1, BCL6, RIPK2, YY1, PTPN1, IFNB1, SIRT1, IL18, RETNLB, DNASE2, IL11RA, RELA, ID3, TGFB1, NR5A2, SMARCA4, IL1R1, PCYT2, IFIH1, JAK2, MAPK14, PPARA, DUSP1, CD28, CFTR, IL10, LIF, WNT3A, CGAS, USP18, MYD88, IL13, C3, INPP5D, UTS2R, IRF5, FBXW7, GLI3, CSF1, CASP8, TET2, GATA1, TLR9, REL, ITGA9, OSM, RXRA, SQSTM1, IRF7, IKZF1, CIITA, CX3CR1, NFKBIA, JAK1, CEBPB, SOST, TNNI3, ADAMTS12, CD14, EGR1, MAPK7, IRAK4, NPC1, ACOX1, SCD, FADD, CD38, SMAD3, PNPT1, BAK1, FOXA3, ABCG1, PTGER2, NFATC2, STAT4, NFE2L2, RBPJ, ALOX15, FCGR2A, OGT, RIGI, CREB1, NFKB1, NSD2, CREM, SRF, RPTOR, IL4, SPP1, BRD2, MITF, LPIN1, ZMPSTE24, ITK, PPARGC1A, ACE2, PTPRC, VDR, B2M, ZFP36, ZNF106, SOX4, KLF6, PRDM16, NOD2, IKBKB, TLR4, MEF2D, ZBTB16, EZR, CSF2, TNF, TLR7, MTOR, CAMK4, AEBP1, FAS, IL22, TREM2, IRF2, INSIG1, JUNB, SSB, TNIP1, STAT5A, IL27RA, CD200, MAP2K4, IL12A, C3AR1, APOE, PRKAA1, MTTP, HIF1A, SOCS1, MARK2, ESR2, RICTOR, IRF6, PTGER4, RNF31, PPARG, MAPK1, DRD2, CASR, NRAS, NLRP3, IRF8, FOXM1, CRKL, PTPRE, NR1H3, STK11, PPARD, ABCA1, CCR2, NR1H2, IFNAR1, DMP1, STAT2, SATB1, RARA, FOXO3, L2HGDH, STAT6, PTPRJ, NOS3, STAT1, PRKCE, LEP, PLAU, SLC7A2, CEBPD, BCL3, LHX1, TBK1, IRF1, MIF, MSR1
